Source: Rummagene, which extracts columns of genes from supplementary tables. Genes are given as human symbols even where the study used another organism, and not in the table's order.

Genes (15): GAD2, GPR32, HPS5, IGFBP5, NOSIP, NPAS1, OSGIN1, PHTF1, PIP4P2, SLC4A4, SYS1, TBL1X, TMEM121B, VPREB3, ZBTB2
Column: 41540_2019_90_MOESM4_ESM.xlsx-CRC_GeneSets-Unnamed_750
Caption: of the data, the clusters of co-expression (subsequently referred to as modules, Supplemental Table **2**)  Supplemental Table 2

Genes (14): GPR52, HRH1, IGFBP6, NPAT, OTOP2, PIGP, PIPOX, SLC4A11, TAF4, TC2N, TMEM131L, UNC13D, VSIG4, ZBTB24
Column: 41540_2019_90_MOESM4_ESM.xlsx-CRC_GeneSets-Unnamed_751
Caption: of the data, the clusters of co-expression (subsequently referred to as modules, Supplemental Table **2**)  Supplemental Table 2

Genes (16): GPR62, HS3ST3A1, IGFBP7, NPFF, NR0B1, OXCT2, PIMREG, PITX2, PNISR, SLC5A1, TBX3, TCEA3, TMEM140, UNC119, VSIR, ZC3H8
Column: 41540_2019_90_MOESM4_ESM.xlsx-CRC_GeneSets-Unnamed_752
Caption: of the data, the clusters of co-expression (subsequently referred to as modules, Supplemental Table **2**)  Supplemental Table 2

Genes (17): GAGE1, GPR63, HSD17B6, IGSF21, NPFFR1, NR1H2, OXT, PITRM1, PIWIL2, PNPLA8, SLC6A8, TCF7, TCN1, TMEM156, USHBP1, VSNL1, ZC3H15
Column: 41540_2019_90_MOESM4_ESM.xlsx-CRC_GeneSets-Unnamed_753
Caption: of the data, the clusters of co-expression (subsequently referred to as modules, Supplemental Table **2**)  Supplemental Table 2

Genes (15): GPR75, HSD17B14, IKBIP, NPIPB15, NR2C2AP, OXTR, PIWIL4, PKP2, PODNL1, TCFL5, TESC, TMEM163, USP26, WAS, ZDHHC16
Column: 41540_2019_90_MOESM4_ESM.xlsx-CRC_GeneSets-Unnamed_754
Caption: of the data, the clusters of co-expression (subsequently referred to as modules, Supplemental Table **2**)  Supplemental Table 2

Genes (15): GALM, GPR83, HSPA6, IL1R1, NPPB, NRAP, P2RY11, PKDCC, PLEKHA1, POGLUT1, SLC6A14, STING1, TFAP2A, WDFY4, ZNF32
Column: 41540_2019_90_MOESM4_ESM.xlsx-CRC_GeneSets-Unnamed_755
Caption: of the data, the clusters of co-expression (subsequently referred to as modules, Supplemental Table **2**)  Supplemental Table 2

Genes (17): GALNT13, GPR137, HSPA12A, IL2, NPW, NRGN, P3H3, PKDREJ, PLEKHA5, POGZ, SLC6A20, TDP2, TFF1, TMEM255A, VCX2, WIPF1, ZNF142
Column: 41540_2019_90_MOESM4_ESM.xlsx-CRC_GeneSets-Unnamed_756
Caption: of the data, the clusters of co-expression (subsequently referred to as modules, Supplemental Table **2**)  Supplemental Table 2

Genes (16): GALNT14, GPR158, HSPA12B, IL5RA, NRSN2, PACSIN1, PLA2G12B, PLEKHG4, POLH, SLC7A14, TEAD2, TFF2, TNFAIP2, VEPH1, XIRP1, ZNF195
Column: 41540_2019_90_MOESM4_ESM.xlsx-CRC_GeneSets-Unnamed_757
Caption: of the data, the clusters of co-expression (subsequently referred to as modules, Supplemental Table **2**)  Supplemental Table 2

Genes (15): GALNT16, GPR173, HSPB1, IL6ST, NR2E3, NT5DC2, PLA2R1, PMCH, POLI, SLC9A2, TEKT5, TFF3, TIPE2, VGF, ZNF511
Column: 41540_2019_90_MOESM4_ESM.xlsx-CRC_GeneSets-Unnamed_758
Caption: of the data, the clusters of co-expression (subsequently referred to as modules, Supplemental Table **2**)  Supplemental Table 2

Genes (17): GALP, GPR174, HSPB2, IMPG1, NRCAM, NTHL1, PADI4, PLAA, PMS1, POLK, SAXO5, SLC17A5, TFG, TNFRSF1B, VGLL1, ZAP70, ZNF620
Column: 41540_2019_90_MOESM4_ESM.xlsx-CRC_GeneSets-Unnamed_759
Caption: of the data, the clusters of co-expression (subsequently referred to as modules, Supplemental Table **2**)  Supplemental Table 2

Genes (17): ACKR5, GALR3, HSPB7, INAFM1, NRIP2, NUBP1, PAEP, PLAGL1, PNO1, POLR2J3, SLC18A1, TFCP2L1, TGFA, TNFRSF4, VRTN, ZBED2, ZNF654
Column: 41540_2019_90_MOESM4_ESM.xlsx-CRC_GeneSets-Unnamed_760
Caption: of the data, the clusters of co-expression (subsequently referred to as modules, Supplemental Table **2**)  Supplemental Table 2

Genes (16): GAREM2, GPRC6A, HSPB8, INHBA, NRL, NUBP2, PAGE1, PLAGL2, PNPT1, SLC18B1, TFDP2, TIPARP, TNFRSF9, VSTM2L, ZBTB32, ZNF664
Column: 41540_2019_90_MOESM4_ESM.xlsx-CRC_GeneSets-Unnamed_761
Caption: of the data, the clusters of co-expression (subsequently referred to as modules, Supplemental Table **2**)  Supplemental Table 2

Genes (15): GPX5, HSPG2, INHBB, NTF3, NUCB1, PAGE5, PLB1, PNRC2, SLC67A1, TGFBI, TJP3, TNFSF8, VSX1, ZCCHC18, ZRANB3
Column: 41540_2019_90_MOESM4_ESM.xlsx-CRC_GeneSets-Unnamed_762
Caption: of the data, the clusters of co-expression (subsequently referred to as modules, Supplemental Table **2**)  Supplemental Table 2

Genes (14): GATAD2B, GRAPL, HTR2A, INMT, NTN3, NUDT2, PALM3, PLCG1, TGIF2, TKTL2, TNFSF13B, VWA5B1, ZDBF2, ZWINT
Column: 41540_2019_90_MOESM4_ESM.xlsx-CRC_GeneSets-Unnamed_763
Caption: of the data, the clusters of co-expression (subsequently referred to as modules, Supplemental Table **2**)  Supplemental Table 2

Genes (13): HTR2B, INSC, NTN5, NUDT16L1, PAPLN, PLEKHA7, POFUT2, POU2F1, SLC22A23, TLE1, TNIP3, WDR6, ZNF80
Column: 41540_2019_90_MOESM4_ESM.xlsx-CRC_GeneSets-Unnamed_764
Caption: of the data, the clusters of co-expression (subsequently referred to as modules, Supplemental Table **2**)  Supplemental Table 2

Genes (15): DRC11, GBGT1, GREB1L, HTRA1, NTNG2, NUDT22, PAPPA, POLQ, POU3F3, SLC26A7, TGM2, TLN2, TOX2, WDR31, ZNF438
Column: 41540_2019_90_MOESM4_ESM.xlsx-CRC_GeneSets-Unnamed_765
Caption: of the data, the clusters of co-expression (subsequently referred to as modules, Supplemental Table **2**)  Supplemental Table 2

Genes (16): GBX1, GRIA4, HTRA3, IQSEC1, NCOR2, NTRK1, NUMA1, PAQR7, PLEKHG6, POLR1B, POU5F1, SLC27A3, TGOLN2, TLR3, WDR81, ZNF467
Column: 41540_2019_90_MOESM4_ESM.xlsx-CRC_GeneSets-Unnamed_766
Caption: of the data, the clusters of co-expression (subsequently referred to as modules, Supplemental Table **2**)  Supplemental Table 2

Genes (16): GC, GRID2, IAH1, IQUB, NUDT14, NUP62, PAX3, PLIN2, POLR2D, POU5F1B, SLC28A3, TINAG, TM4SF4, TRAF1, WFDC12, ZNF512
Column: 41540_2019_90_MOESM4_ESM.xlsx-CRC_GeneSets-Unnamed_767
Caption: of the data, the clusters of co-expression (subsequently referred to as modules, Supplemental Table **2**)  Supplemental Table 2

Genes (13): GCM1, GRIK4, IBSP, IRF2BPL, NUP93, PCDHAC2, PLPP6, POLR3A, SLC35A1, TLCD2, TM4SF20, TRAF3IP3, ZNF671
Column: 41540_2019_90_MOESM4_ESM.xlsx-CRC_GeneSets-Unnamed_768
Caption: of the data, the clusters of co-expression (subsequently referred to as modules, Supplemental Table **2**)  Supplemental Table 2

Genes (15): GCM2, GRIK5, IDS, IRS1, NUP98, OBSCN, PCYT1B, PLS1, POLR3B, POU5F1B, SLC35A5, TLDC2, TMC4, WHRN, ZNF804A
Column: 41540_2019_90_MOESM4_ESM.xlsx-CRC_GeneSets-Unnamed_769
Caption: of the data, the clusters of co-expression (subsequently referred to as modules, Supplemental Table **2**)  Supplemental Table 2

Genes (14): GCNT4, GRIN2A, IER5L, ISLR, NUP160, OBSL1, PDCD5, PM20D2, POMK, SLC36A4, TLE2, TMC5, TRAT1, ZNF831
Column: 41540_2019_90_MOESM4_ESM.xlsx-CRC_GeneSets-Unnamed_770
Caption: of the data, the clusters of co-expression (subsequently referred to as modules, Supplemental Table **2**)  Supplemental Table 2

Genes (13): CDC50A, CIMAP1C, GRIN2B, IFFO1, ISM1, NUP210, PDCD7, PMEPA1, POP5, PPIL4, SLC37A1, TM4SF5, WNT8B
Column: 41540_2019_90_MOESM4_ESM.xlsx-CRC_GeneSets-Unnamed_771
Caption: of the data, the clusters of co-expression (subsequently referred to as modules, Supplemental Table **2**)  Supplemental Table 2

Genes (14): CDC50B, GDAP1L1, GRIN2D, IFNAR2, ITGA1, NXF1, ONECUT1, PDE6C, PNLDC1, PPA1, PPM1L, SLC39A8, TM9SF4, WNT9A
Column: 41540_2019_90_MOESM4_ESM.xlsx-CRC_GeneSets-Unnamed_772
Caption: of the data, the clusters of co-expression (subsequently referred to as modules, Supplemental Table **2**)  Supplemental Table 2

Genes (14): GDF5, GRIN3A, IGDCC4, ITGA5, NXNL2, OR1J4, PDX1, PNLIPRP2, PPFIBP1, PPP1R10, SLC41A2, TMC7, TMEM45B, XKR6
Column: 41540_2019_90_MOESM4_ESM.xlsx-CRC_GeneSets-Unnamed_773
Caption: of the data, the clusters of co-expression (subsequently referred to as modules, Supplemental Table **2**)  Supplemental Table 2

Genes (13): GDF9, GRIP2, IGF1, ITGA7, OGDH, PERM1, PNPLA1, PPHLN1, PPP1R21, SLC44A4, TMCO6, TMEM50B, XRCC3
Column: 41540_2019_90_MOESM4_ESM.xlsx-CRC_GeneSets-Unnamed_774
Caption: of the data, the clusters of co-expression (subsequently referred to as modules, Supplemental Table **2**)  Supplemental Table 2

Genes (14): GDF10, GRK2, IGFBP3, ITGA8, OGFOD1, OR10H1, PGA3, POC1B, PPIF, PPP4R3B, SLC50A1, TMEM54, TMEM8B, TREM1
Column: 41540_2019_90_MOESM4_ESM.xlsx-CRC_GeneSets-Unnamed_775
Caption: of the data, the clusters of co-expression (subsequently referred to as modules, Supplemental Table **2**)  Supplemental Table 2

Genes (15): GDPD1, GRM1, IGFBP4, ITGA11, OIT3, ORM1, PGBD2, POFUT1, PPIG, PRDM2, SLCO1B1, TMEM61, TMEM63C, TREM2, ZBTB7B
Column: 41540_2019_90_MOESM4_ESM.xlsx-CRC_GeneSets-Unnamed_776
Caption: of the data, the clusters of co-expression (subsequently referred to as modules, Supplemental Table **2**)  Supplemental Table 2

Genes (12): GDPD2, GRM3, IGFBP5, ITGAV, ONECUT2, PGC, PPM1G, PRDM10, SLCO1B3, TMEM106C, TMEM92, ZBTB47
Column: 41540_2019_90_MOESM4_ESM.xlsx-CRC_GeneSets-Unnamed_777
Caption: of the data, the clusters of co-expression (subsequently referred to as modules, Supplemental Table **2**)  Supplemental Table 2

Genes (12): GFRA1, GRPR, IGFBP6, ITGB1BP1, OPA3, OSBPL5, PGGHG, PPP1CC, PREPL, TMEM150A, TMEM220, ZC2HC1B
Column: 41540_2019_90_MOESM4_ESM.xlsx-CRC_GeneSets-Unnamed_778
Caption: of the data, the clusters of co-expression (subsequently referred to as modules, Supplemental Table **2**)  Supplemental Table 2

Genes (13): GFRA4, GSTM5, IGFBP7, ITGB1BP2, OPRD1, OSGIN1, PGAP4, PGLYRP1, PPP1R7, PRKCA, SLCO4C1, TMEM150C, TRIM22
Column: 41540_2019_90_MOESM4_ESM.xlsx-CRC_GeneSets-Unnamed_779
Caption: of the data, the clusters of co-expression (subsequently referred to as modules, Supplemental Table **2**)  Supplemental Table 2

Genes (15): GGA1, GSTT1, IGSF21, ITGB3, OPRL1, OTOP2, PGLYRP2, PPARG, PPP1R9A, PRKCI, SLITRK6, TMEM170B, TMEM254, TRPV2, ZFPM1
Column: 41540_2019_90_MOESM4_ESM.xlsx-CRC_GeneSets-Unnamed_780
Caption: of the data, the clusters of co-expression (subsequently referred to as modules, Supplemental Table **2**)  Supplemental Table 2

Genes (14): GGA2, GSTT4, IKBIP, ITGB5, OR6A2, OXCT2, PEDS1, PHF7, PPARGC1B, PPP1R12A, SLMAP, TMEM263, TSPAN32, ZIC1
Column: 41540_2019_90_MOESM4_ESM.xlsx-CRC_GeneSets-Unnamed_781
Caption: of the data, the clusters of co-expression (subsequently referred to as modules, Supplemental Table **2**)  Supplemental Table 2

Genes (13): GGACT, GSX1, IL1R1, ITGBL1, OR10J1, OXT, PEDS1-UBE2V1, PPFIBP2, PPP2CA, SLPI, TMPRSS2, TUBB2A, ZNF76
Column: 41540_2019_90_MOESM4_ESM.xlsx-CRC_GeneSets-Unnamed_782
Caption: of the data, the clusters of co-expression (subsequently referred to as modules, Supplemental Table **2**)  Supplemental Table 2

Genes (15): GHRL, GSX2, IL2, ITIH3, OR12D2, OXTR, PIWIL1, PPM1B, PPRC1, PRM1, SMAD9, TMEM192, TMPRSS3, TYMP, ZNF324B
Column: 41540_2019_90_MOESM4_ESM.xlsx-CRC_GeneSets-Unnamed_783
Caption: of the data, the clusters of co-expression (subsequently referred to as modules, Supplemental Table **2**)  Supplemental Table 2

Genes (12): GIGYF1, GTF2A1L, IL5RA, LTO1, P2RY11, PKD1, PPM1H, PPTC7, SMARCA2, TMPRSS4, TYROBP, ZNF341
Column: 41540_2019_90_MOESM4_ESM.xlsx-CRC_GeneSets-Unnamed_784
Caption: of the data, the clusters of co-expression (subsequently referred to as modules, Supplemental Table **2**)  Supplemental Table 2

Genes (14): GJA8, GTPBP2, IL6ST, ITIH5, ORMDL3, P3H3, PKNOX1, PPP1R3D, PRDM4, PRPF38B, SMCO4, TNMD, U2AF1L4, ZNF414
Column: 41540_2019_90_MOESM4_ESM.xlsx-CRC_GeneSets-Unnamed_785
Caption: of the data, the clusters of co-expression (subsequently referred to as modules, Supplemental Table **2**)  Supplemental Table 2

Genes (15): GJA9, GTSF1, IMPG1, ITPKB, OSBP, PACSIN1, PLCH1, PPP1R14C, PRDM15, PRPF39, SMIM3, TNFAIP8, TNNC2, UBASH3A, ZNF446
Column: 41540_2019_90_MOESM4_ESM.xlsx-CRC_GeneSets-Unnamed_786
Caption: of the data, the clusters of co-expression (subsequently referred to as modules, Supplemental Table **2**)  Supplemental Table 2

Genes (11): GJA10, INAFM1, ITPR1, PLCH2, PPP1R14D, PRDX3, PRR11, SMIM12, TOB1, UBASH3B, ZNF524
Column: 41540_2019_90_MOESM4_ESM.xlsx-CRC_GeneSets-Unnamed_787
Caption: of the data, the clusters of co-expression (subsequently referred to as modules, Supplemental Table **2**)  Supplemental Table 2

Genes (13): GJB4, INHBA, ITPRIP, P4HB, PADI4, PLEKHA2, PPP2R2C, PREB, SMIM14, TNFRSF11A, TOMM34, UBE2E2, ZNF552
Column: 41540_2019_90_MOESM4_ESM.xlsx-CRC_GeneSets-Unnamed_788
Caption: of the data, the clusters of co-expression (subsequently referred to as modules, Supplemental Table **2**)  Supplemental Table 2

Genes (15): GJB6, GYPA, INHBB, ITPRIPL2, PAAF1, PAEP, PLEKHN1, PRAC1, PREP, PRRC2C, SMPDL3A, TNFRSF11B, TOP1, UCP1, ZNF554
Column: 41540_2019_90_MOESM4_ESM.xlsx-CRC_GeneSets-Unnamed_789
Caption: of the data, the clusters of co-expression (subsequently referred to as modules, Supplemental Table **2**)  Supplemental Table 2

Genes (15): GJD2, GYPB, INMT, ITSN1, PAF1, PAGE1, PLPPR3, PRAC2, PRIM1, PRSS54, SNX24, TNFSF9, TP53RK, UCP2, ZNF556
Column: 41540_2019_90_MOESM4_ESM.xlsx-CRC_GeneSets-Unnamed_790
Caption: of the data, the clusters of co-expression (subsequently referred to as modules, Supplemental Table **2**)  Supplemental Table 2

Genes (15): GK2, GYS1, INSC, JAK1, PAFAH1B2, PAGE5, PLSCR2, PRAP1, PRIM2, PSG11, SOD3, TNIK, TPD52L2, UROD, ZNF653
Column: 41540_2019_90_MOESM4_ESM.xlsx-CRC_GeneSets-Unnamed_791
Caption: of the data, the clusters of co-expression (subsequently referred to as modules, Supplemental Table **2**)  Supplemental Table 2

Genes (15): DRC11, GKN2, GYS2, JAKMIP2, PAFAH1B3, PALM3, PLXNA4, PRDX5, PRKAA1, PSIP1, SPAG11B, TNK2, TRABD2A, VAMP1, ZNF683
Column: 41540_2019_90_MOESM4_ESM.xlsx-CRC_GeneSets-Unnamed_792
Caption: of the data, the clusters of co-expression (subsequently referred to as modules, Supplemental Table **2**)  Supplemental Table 2

Genes (14): GLDN, HABP2, IQSEC1, JAM2, PAGR1, PAPLN, PMF1-BGLAP, PRELID3B, PRKAG1, SPATA18, TNNI3, TRAF5, VAMP5, ZNF784
Column: 41540_2019_90_MOESM4_ESM.xlsx-CRC_GeneSets-Unnamed_793
Caption: of the data, the clusters of co-expression (subsequently referred to as modules, Supplemental Table **2**)  Supplemental Table 2

Genes (14): GLG1, HAL, IQUB, JAM3, PAK4, PAPPA, PRKAB1, PRKRA, PSTK, SPCS3, TNNT1, TRHDE, VAV1, ZNF787
Column: 41540_2019_90_MOESM4_ESM.xlsx-CRC_GeneSets-Unnamed_794
Caption: of the data, the clusters of co-expression (subsequently referred to as modules, Supplemental Table **2**)  Supplemental Table 2

Genes (15): GLP1R, HAO1, IRF2BPL, JAZF1, PAM16, PAQR7, PNMT, PRKACB, PRMT2, PTBP2, SPDEF, TOX, TRIM31, VMO1, ZNF793
Column: 41540_2019_90_MOESM4_ESM.xlsx-CRC_GeneSets-Unnamed_795
Caption: of the data, the clusters of co-expression (subsequently referred to as modules, Supplemental Table **2**)  Supplemental Table 2

Genes (13): GLP2R, HAO2, IRS1, JCAD, PAQR4, PAX3, PNPLA7, PRKAR2A, PRP4K, SPINK2, TP53I3, TRIM44, VNN2
Column: 41540_2019_90_MOESM4_ESM.xlsx-CRC_GeneSets-Unnamed_796
Caption: of the data, the clusters of co-expression (subsequently referred to as modules, Supplemental Table **2**)  Supplemental Table 2

Genes (13): GLRA3, HAP1, ISLR, JDP2, PCDHAC1, POLL, PRKD3, PTPDC1, SPINK4, TP53INP1, TRIM68, VPREB3, ZNF835
Column: 41540_2019_90_MOESM4_ESM.xlsx-CRC_GeneSets-Unnamed_797
Caption: of the data, the clusters of co-expression (subsequently referred to as modules, Supplemental Table **2**)  Supplemental Table 2

Genes (13): GLYAT, ISM1, JHY, PARVB, PCDHAC2, POLN, PRLR, PRPF40A, PTPN13, SPINT1, TPH1, TRPC4AP, VSIG4
Column: 41540_2019_90_MOESM4_ESM.xlsx-CRC_GeneSets-Unnamed_798
Caption: of the data, the clusters of co-expression (subsequently referred to as modules, Supplemental Table **2**)  Supplemental Table 2

Genes (14): GLYATL1, HAUS5, ITGA1, JPH2, PATL1, PCYT1B, POLR3G, PROCR, PRPF40B, SPPL2A, TPK1, TSC22D2, VSIR, ZSWIM4
Column: 41540_2019_90_MOESM4_ESM.xlsx-CRC_GeneSets-Unnamed_799
Caption: of the data, the clusters of co-expression (subsequently referred to as modules, Supplemental Table **2**)  Supplemental Table 2

Genes (12): GML, ITGA5, KANK2, PCDHGA3, PDCD5, PROM2, PRR22, PTPRG, SPTLC3, TPSG1, TSPAN5, VSNL1
Column: 41540_2019_90_MOESM4_ESM.xlsx-CRC_GeneSets-Unnamed_800
Caption: of the data, the clusters of co-expression (subsequently referred to as modules, Supplemental Table **2**)  Supplemental Table 2

Genes (12): GMNC, ITGA7, KANK4, PDCD7, POM121, PROSER2, PRRC1, PTPRJ, SPTSSB, TRAF3IP2, TSPAN6, WAS
Column: 41540_2019_90_MOESM4_ESM.xlsx-CRC_GeneSets-Unnamed_801
Caption: of the data, the clusters of co-expression (subsequently referred to as modules, Supplemental Table **2**)  Supplemental Table 2

Genes (13): GNG3, HCN1, ITGA8, KATNAL1, PCSK1N, PDE6C, POU2F2, PROX1, PUM2, SQOR, TRAK1, TSPAN12, WDFY4
Column: 41540_2019_90_MOESM4_ESM.xlsx-CRC_GeneSets-Unnamed_802
Caption: of the data, the clusters of co-expression (subsequently referred to as modules, Supplemental Table **2**)  Supplemental Table 2

Genes (13): GNG13, HCRTR2, ITGA11, KCNAB1, ODAD4, PDCD2L, PDX1, POU3F4, PRPF6, PRTFDC1, SRBD1, TRIM8, WIPF1
Column: 41540_2019_90_MOESM4_ESM.xlsx-CRC_GeneSets-Unnamed_803
Caption: of the data, the clusters of co-expression (subsequently referred to as modules, Supplemental Table **2**)  Supplemental Table 2

Genes (12): GNRH1, HDAC6, ITGAD, KCNB1, PERM1, POU4F3, PRR13, PSAT1, SRD5A3, TRIM10, TTC39A, XIRP1
Column: 41540_2019_90_MOESM4_ESM.xlsx-CRC_GeneSets-Unnamed_804
Caption: of the data, the clusters of co-expression (subsequently referred to as modules, Supplemental Table **2**)  Supplemental Table 2

Genes (13): GNRHR, HDAC10, ITGAV, KCND2, PDK2, PGA3, POU6F2, PRR15, PSMB1, PYGL, SSTR1, TRIM14, TTI1
Column: 41540_2019_90_MOESM4_ESM.xlsx-CRC_GeneSets-Unnamed_805
Caption: of the data, the clusters of co-expression (subsequently referred to as modules, Supplemental Table **2**)  Supplemental Table 2

Genes (13): GP9, HDC, ITGB1BP1, KCNE4, PDPK1, PGBD2, PRSS23, PSMD1, QPCTL, ST3GAL4, TRIM15, TTPA, ZAP70
Column: 41540_2019_90_MOESM4_ESM.xlsx-CRC_GeneSets-Unnamed_806
Caption: of the data, the clusters of co-expression (subsequently referred to as modules, Supplemental Table **2**)  Supplemental Table 2

Genes (14): GPATCH3, HDGFL1, ITGB1BP2, KCNJ8, PET100, PGC, PPFIA4, PRUNE2, PSMD9, RAB3GAP1, ST6GALNAC1, TRIM29, TTPAL, ZBED2
Column: 41540_2019_90_MOESM4_ESM.xlsx-CRC_GeneSets-Unnamed_807
Caption: of the data, the clusters of co-expression (subsequently referred to as modules, Supplemental Table **2**)  Supplemental Table 2

Genes (13): GPLD1, HDX, ITGB3, KCNK15, PEX10, PGGHG, PPIL2, PSMD14, RAB11FIP3, ST6GALNAC2, TRNP1, TUFT1, ZBP1
Column: 41540_2019_90_MOESM4_ESM.xlsx-CRC_GeneSets-Unnamed_808
Caption: of the data, the clusters of co-expression (subsequently referred to as modules, Supplemental Table **2**)  Supplemental Table 2

Genes (14): GPR12, HEATR4, ITGB5, KCNMA1, PFKM, PGLYRP1, PPM1J, PSMA7, PSME4, RAB33B, ST6GALNAC6, TRPM4, UCKL1, ZBTB32
Column: 41540_2019_90_MOESM4_ESM.xlsx-CRC_GeneSets-Unnamed_809
Caption: of the data, the clusters of co-expression (subsequently referred to as modules, Supplemental Table **2**)  Supplemental Table 2

Genes (13): GPR15, HEATR9, ITGBL1, KCNMB1, PGAP2, PGLYRP2, PPP1R12C, PSMG1, PTCD3, STEAP1, TSPAN1, UGT2A3, ZCCHC18
Column: 41540_2019_90_MOESM4_ESM.xlsx-CRC_GeneSets-Unnamed_810
Caption: of the data, the clusters of co-expression (subsequently referred to as modules, Supplemental Table **2**)  Supplemental Table 2

Genes (14): GPR19, HECTD3, ITIH3, KCNN2, PGLS, PHF7, PPP2R3B, PSTPIP2, PTEN, RABL3, STEAP2, TSPAN8, UNC5CL, ZDBF2
Column: 41540_2019_90_MOESM4_ESM.xlsx-CRC_GeneSets-Unnamed_811
Caption: of the data, the clusters of co-expression (subsequently referred to as modules, Supplemental Table **2**)  Supplemental Table 2

Genes (11): GPR21, HECW1, KCNS3, PGP, PPP4R4, PTGR1, RAD9A, STIM2, TSPAN13, UQCC1, ZHX2
Column: 41540_2019_90_MOESM4_ESM.xlsx-CRC_GeneSets-Unnamed_812
Caption: of the data, the clusters of co-expression (subsequently referred to as modules, Supplemental Table **2**)  Supplemental Table 2

Genes (14): GPR32, HEMGN, ITIH5, KCNT2, PHKB, PIWIL1, PRB3, PTER, PTK7, RAD51B, STS, TSPAN15, USF3, ZNF80
Column: 41540_2019_90_MOESM4_ESM.xlsx-CRC_GeneSets-Unnamed_813
Caption: of the data, the clusters of co-expression (subsequently referred to as modules, Supplemental Table **2**)  Supplemental Table 2

Genes (13): GPR52, ITPKB, KCTD10, PHKG2, PKD1, PRDM7, PTGES3, PTP4A1, RAF1, STXBP1, TTC7A, USP30, ZNF438
Column: 41540_2019_90_MOESM4_ESM.xlsx-CRC_GeneSets-Unnamed_814
Caption: of the data, the clusters of co-expression (subsequently referred to as modules, Supplemental Table **2**)  Supplemental Table 2

Genes (13): GPR62, ITPR1, KCTD12, PHRF1, PKNOX1, PRDM11, PTP4A2, PTP4A3, RAG1, STXBP5, TTC22, VAPB, ZNF467
Column: 41540_2019_90_MOESM4_ESM.xlsx-CRC_GeneSets-Unnamed_815
Caption: of the data, the clusters of co-expression (subsequently referred to as modules, Supplemental Table **2**)  Supplemental Table 2

Genes (14): GPR63, HERC3, ITPRIP, PIAS4, PLCH1, POGLUT2, PRDM12, PTPN1, PTPN4, RAG2, STYK1, TUBAL3, VAV2, ZNF512
Column: 41540_2019_90_MOESM4_ESM.xlsx-CRC_GeneSets-Unnamed_816
Caption: of the data, the clusters of co-expression (subsequently referred to as modules, Supplemental Table **2**)  Supplemental Table 2

Genes (13): GPR75, HES5, ITPRIPL2, KDR, PIDD1, PLCH2, PRDM16, PTPN11, PTPRD, RALGPS1, SUCLG2, VAV3, ZNF671
Column: 41540_2019_90_MOESM4_ESM.xlsx-CRC_GeneSets-Unnamed_817
Caption: of the data, the clusters of co-expression (subsequently referred to as modules, Supplemental Table **2**)  Supplemental Table 2

Genes (13): GPR83, HEXD, ITSN1, KERA, PIEZO1, PLEKHA2, PRH2, PTPRB, PTPRK, RANBP2, SYT13, UBXN10, VENTX
Column: 41540_2019_90_MOESM4_ESM.xlsx-CRC_GeneSets-Unnamed_818
Caption: of the data, the clusters of co-expression (subsequently referred to as modules, Supplemental Table **2**)  Supplemental Table 2

Genes (13): GPR137, HHATL, JAK1, KIAA0408, PIGQ, PLEKHN1, PRKCE, PTTG1, PUS10, SYTL1, UFSP2, VIL1, ZNF804A
Column: 41540_2019_90_MOESM4_ESM.xlsx-CRC_GeneSets-Unnamed_819
Caption: of the data, the clusters of co-expression (subsequently referred to as modules, Supplemental Table **2**)  Supplemental Table 2

Genes (12): GPR158, HHLA1, JAKMIP2, KIAA0930, PIH1D1, PLPPR3, PXMP4, RAPGEF2, SYTL2, UGDH, VPS35, ZNF831
Column: 41540_2019_90_MOESM4_ESM.xlsx-CRC_GeneSets-Unnamed_820
Caption: of the data, the clusters of co-expression (subsequently referred to as modules, Supplemental Table **2**)  Supplemental Table 2

Genes (10): GPR173, JAM2, MINAR1, PIN1, PLSCR2, PROP1, PYROXD1, SYTL5, UGT1A3, WASHC3
Column: 41540_2019_90_MOESM4_ESM.xlsx-CRC_GeneSets-Unnamed_821
Caption: of the data, the clusters of co-expression (subsequently referred to as modules, Supplemental Table **2**)  Supplemental Table 2

Genes (12): GPR174, HIF3A, JAM3, KIAA1217, PIP5K1A, PLXNA4, PRR4, PUS1, PYY, RASA2, TACSTD2, WASL
Column: 41540_2019_90_MOESM4_ESM.xlsx-CRC_GeneSets-Unnamed_822
Caption: of the data, the clusters of co-expression (subsequently referred to as modules, Supplemental Table **2**)  Supplemental Table 2

Genes (13): ACKR5, H1-6, JAZF1, KIAA1755, PIP5K1C, PMF1-BGLAP, PRR29, PUS7L, QPCT, RASEF, TBC1D2, UGT1A4, WDR35
Column: 41540_2019_90_MOESM4_ESM.xlsx-CRC_GeneSets-Unnamed_823
Caption: of the data, the clusters of co-expression (subsequently referred to as modules, Supplemental Table **2**)  Supplemental Table 2

Genes (12): GPRC6A, H2AC15, JCAD, KIF3C, PITPNM1, PRSS35, PWP1, QPRT, RBBP6, TBC1D10A, UGT2B4, WFDC3
Column: 41540_2019_90_MOESM4_ESM.xlsx-CRC_GeneSets-Unnamed_824
Caption: of the data, the clusters of co-expression (subsequently referred to as modules, Supplemental Table **2**)  Supplemental Table 2

Genes (13): GPX5, H2BC13, JDP2, KIF26A, PITX1, PNMT, PRSS50, PWP2, QRICH2, RBM4, TBC1D23, UGT2B7, WFS1
Column: 41540_2019_90_MOESM4_ESM.xlsx-CRC_GeneSets-Unnamed_825
Caption: of the data, the clusters of co-expression (subsequently referred to as modules, Supplemental Table **2**)  Supplemental Table 2

Genes (13): GRAPL, H2BC15, JHY, KIF26B, PKMYT1, PNPLA7, PSCA, QRSL1, RAB11FIP2, RBM4B, TBL1X, UGT2B15, WIF1
Column: 41540_2019_90_MOESM4_ESM.xlsx-CRC_GeneSets-Unnamed_826
Caption: of the data, the clusters of co-expression (subsequently referred to as modules, Supplemental Table **2**)  Supplemental Table 2

Genes (11): H3C6, JPH2, KIFC3, PKN1, POLL, R3HCC1L, RAB22A, RBM5, TC2N, UGT2B17, WIPI1
Column: 41540_2019_90_MOESM4_ESM.xlsx-CRC_GeneSets-Unnamed_827
Caption: of the data, the clusters of co-expression (subsequently referred to as modules, Supplemental Table **2**)  Supplemental Table 2

Genes (13): GREB1L, H3C8, KANK2, KIR2DL4, PKP3, POLN, PSPN, R3HDM1, RAB29, RBM6, TCEA3, UGT2B28, WNK4
Column: 41540_2019_90_MOESM4_ESM.xlsx-CRC_GeneSets-Unnamed_828
Caption: of the data, the clusters of co-expression (subsequently referred to as modules, Supplemental Table **2**)  Supplemental Table 2

Genes (13): GRIA4, H4C4, KANK4, KIRREL1, PLA2G2E, POLR3G, PTGER1, RAB1A, RAB32, RBM25, TCN1, UNC13B, WNT11
Column: 41540_2019_90_MOESM4_ESM.xlsx-CRC_GeneSets-Unnamed_829
Caption: of the data, the clusters of co-expression (subsequently referred to as modules, Supplemental Table **2**)  Supplemental Table 2

Genes (12): GRID2, H4C5, KATNAL1, KL, PLA2G15, PTGER3, RAB3IP, RAE1, RBM45, TECTA, VASP, XKRX
Column: 41540_2019_90_MOESM4_ESM.xlsx-CRC_GeneSets-Unnamed_830
Caption: of the data, the clusters of co-expression (subsequently referred to as modules, Supplemental Table **2**)  Supplemental Table 2

Genes (13): GRIK4, HLA-DOB, KCNAB1, KLC1, PLD6, POM121, PTH1R, RAB10, RALGAPB, RBMXL1, TESC, VDR, XPNPEP2
Column: 41540_2019_90_MOESM4_ESM.xlsx-CRC_GeneSets-Unnamed_831
Caption: of the data, the clusters of co-expression (subsequently referred to as modules, Supplemental Table **2**)  Supplemental Table 2

Genes (12): GRIK5, KCNB1, KLF2, PLEC, PON1, PTMS, RAB18, RALY, RBMXL2, TFAP2A, VILL, YAE1
Column: 41540_2019_90_MOESM4_ESM.xlsx-CRC_GeneSets-Unnamed_832
Caption: of the data, the clusters of co-expression (subsequently referred to as modules, Supplemental Table **2**)  Supplemental Table 2

Genes (13): GRIN2A, HLF, KCND2, KLF8, PLEKHJ1, POU2F2, PYDC1, RAB21, RANBP6, RC3H1, TFF1, VIPR1, YTHDF1
Column: 41540_2019_90_MOESM4_ESM.xlsx-CRC_GeneSets-Unnamed_833
Caption: of the data, the clusters of co-expression (subsequently referred to as modules, Supplemental Table **2**)  Supplemental Table 2

Genes (12): GRIN2B, HNF1B, KCNE4, KLF9, PLEKHM1, POU3F4, RAB3A, RASAL2, RCAN3, TFF2, VNN1, YWHAB
Column: 41540_2019_90_MOESM4_ESM.xlsx-CRC_GeneSets-Unnamed_834
Caption: of the data, the clusters of co-expression (subsequently referred to as modules, Supplemental Table **2**)  Supplemental Table 2

Genes (13): GRIN2D, HNRNPCL1, KCNJ8, KLF12, PLG, POU4F3, RAB24, RAB35, RASSF10, RECK, TFF3, VSIG1, ZBTB10
Column: 41540_2019_90_MOESM4_ESM.xlsx-CRC_GeneSets-Unnamed_835
Caption: of the data, the clusters of co-expression (subsequently referred to as modules, Supplemental Table **2**)  Supplemental Table 2

Genes (13): GRIN3A, HOGA1, KCNK12, KLHDC8A, PLK1, POU6F2, RAB27B, RACGAP1, RBL1, REV3L, TFG, VSIG2, ZBTB38
Column: 41540_2019_90_MOESM4_ESM.xlsx-CRC_GeneSets-Unnamed_836
Caption: of the data, the clusters of co-expression (subsequently referred to as modules, Supplemental Table **2**)  Supplemental Table 2

Genes (10): GRIP2, HOMER2, KCNK15, KLHDC8B, PLPP2, RAD51AP1, RBL2, TGFA, VWA3B, ZBTB39
Column: 41540_2019_90_MOESM4_ESM.xlsx-CRC_GeneSets-Unnamed_837
Caption: of the data, the clusters of co-expression (subsequently referred to as modules, Supplemental Table **2**)  Supplemental Table 2

Genes (12): GRK2, HORMAD1, KCNMA1, KLHL5, PLXNB2, PPFIA4, RABEP1, RBM12, RFX3, TIPARP, WFDC2, ZCCHC14
Column: 41540_2019_90_MOESM4_ESM.xlsx-CRC_GeneSets-Unnamed_838
Caption: of the data, the clusters of co-expression (subsequently referred to as modules, Supplemental Table **2**)  Supplemental Table 2

Genes (12): GRM1, KCNMB1, KLRF1, PMM2, PPIL2, RAC3, RALB, RBM38, RGPD5, TJP3, XBP1, ZDHHC23
Column: 41540_2019_90_MOESM4_ESM.xlsx-CRC_GeneSets-Unnamed_839
Caption: of the data, the clusters of co-expression (subsequently referred to as modules, Supplemental Table **2**)  Supplemental Table 2

Genes (12): GRM3, HOXC5, KCNN2, KRABD3, PNKP, PPM1J, RAN, RANBP17, RBM39, TKTL2, ZBTB7C, ZFP1
Column: 41540_2019_90_MOESM4_ESM.xlsx-CRC_GeneSets-Unnamed_840
Caption: of the data, the clusters of co-expression (subsequently referred to as modules, Supplemental Table **2**)  Supplemental Table 2

Genes (13): GRPR, HOXC9, KCNS3, KRT222, PNPLA6, PPP1R12C, RANBP9, RAPSN, RBP1, RHPN2, TLE1, ZC3H12C, ZFP64
Column: 41540_2019_90_MOESM4_ESM.xlsx-CRC_GeneSets-Unnamed_841
Caption: of the data, the clusters of co-expression (subsequently referred to as modules, Supplemental Table **2**)  Supplemental Table 2

Paper: PMC6459838 (part 31 of 35)
